Source: Rummagene, which extracts columns of genes from supplementary tables. Genes are given as human symbols even where the study used another organism, and not in the table's order.

Genes (537): GRAMD1C, ASAH2, CCL8, HLF, PIK3IP1, PABPC5, NKAIN1, MOV10, SPATA1, ROR2, CD38, GPATCH11, ADRA1D, MSX1, TRIM14, OASL, REC8, CASP7, HAPLN3, FOXJ1, PDCD1LG2, TNFSF18, KCNE4, ADAMTS3, CADPS2, PCDHGA4, TSPOAP1, PLAAT4, LRG1, DAAM2, ETV7, SCIN, AIPL1, PAX5, RTP4, GBP2, HPD, BLZF1, FAM107A, ATP1B2, SACK1B, GMPR, PARP8, TMEM171, CCL22, PPP1R14D, ANO4, CXCL3, CXCL11, RNF19B, PSMB9, PSMB8, SEC16B, IFITM3, MASTL, PML, POU3F2, RUFY4, KIF25, DHX58, IFI16, TAP1, ELOVL3, LZTS1, CASP4, ZNFX1, KCNF1, TTN, ANKRD45, IL15RA, TOR1B, GBP3, APOL6, IFITM2, ICAM1, NPY2R, XRN1, C2CD4A, CCR7, TRIM31, RTN4RL1, RETNLB, BTN3A1, TFCP2L1, CIMAP1B, CD47, IL6, PRDM16, ADGRE1, SERPING1, DDX4, NCOA7, INSYN2B, HCAR3, TNFSF13B, LMO2, SLC5A1, GRIN3A, PSMB10, PDE1C, PDZD2, TENT5C, RASSF5, KLRG2, TYMP, C4B, ARHGAP15, CTRC, ERICH3, SUSD3, PPM1K, RGS22, SLC2A12, IL4I1, STING1, ZNF107, HLA-B, ADORA1, KLF4, PARP14, RSAD2, ACKR4, KCNJ6, HLA-F, GBP1, SP140L, TRIM25, CXCL8, FLT1, HK2, CD80, KCNK9, CIITA, IFI44L, PTGIR, APOL2, IFI6, PCK1, HOXA13, SLC15A3, ANO2, TMEM140, IL1RN, TNFSF10, HLA-DOB, FBXO6, SHFL, CASP10, NAT8, PPL, PROX1, MMP13, CD274, HMX1, EXOC3L1, TOX2, PTH2R, BATF2, MAP3K8, SOCS3, RNF213, VNN2, BST2, SLITRK2, KCNA3, TNFAIP3, ZBTB42, SBK1, PARP12, ZNF804A, TRIM21, RIGI, EHD4, JAK2, SOCS1, PSME2, TRIM22, OLR1, CXCL10, SRGAP3, ISG15, LHX9, IFIH1, SAA2, HEPH, CABP1, DAW1, IFIT5, APOBEC3F, IFI27, GBP7, FAM131B, ID4, C2orf66, NUDCD1, LGALS9, TNFSF14, ST8SIA4, HEY1, ADAMTS20, GSDMC, IFIT2, NOD2, CDH3, OAS1, PRRG4, APOL4, OAS3, UGT3A2, TGM2, BCL2L13, CLDN23, TBX1, TNFRSF14, MT2A, GRHL3, ELAVL2, CD5L, PLEKHG6, PADI4, DDO, APOBEC3G, CR1L, NMI, TMEM229B, MCUB, SLC28A3, MX1, TRIM40, SLC6A14, SECTM1, GRIP2, PRR15L, PARP9, APOL3, UBE2L6, APLN, CLEC2B, SULF1, USP18, GBP4, IGSF9, SLFN5, CDC50B, HLA-E, RPH3A, SYTL1, NOS2, SP100, PACSIN1, CLRN3, CA13, FFAR2, CARD16, NTRK2, AIM2, SPMIP5, SEC14L5, DNAJC15, NACAD, HYAL4, HDX, PI4K2B, FOXF1, ENDOD1, SPTBN5, ATF3, CD68, FAP, KANK4, FGB, C2, SLFN12L, IL20RA, LAMP3, SSTR2, RXFP4, C1R, BATF3, SERPINE1, MAN1A1, PGC, SIX1, HTR1B, OPTN, MN1, DDX60L, HERC5, LAP3, OGFR, ZCCHC2, RET, CH25H, HSH2D, DUSP5, NPB, SLC9A4, FAR2, ACE2, ATOH8, TCAF2, CSDC2, EPSTI1, PLEKHG7, TDRD7, GC, DLL1, GNB4, BTN3A3, TLR2, PLAAT2, PLAUR, GTPBP1, THEMIS2, PHF11, ABCC12, HESX1, DMBT1, MAPK8IP2, RIPOR2, UBE2QL1, CXCL2, CBR3, DDX60, IGFLR1, OTOGL, TPBGL, IRF7, STAT2, HOXB4, NECTIN4, IL3RA, COXFA4L3, ACTN2, NAMPT, ABCA6, RBM11, SYT9, S1PR2, MUC4, CD7, IL18BP, PHACTR1, TMPRSS3, SCLT1, NFE2L3, KCNK10, SORBS2, TRIM5, SP110, TNFRSF1B, IFI35, TAP2, AGT, PRKCB, RBM43, APOBEC3A, RASGEF1B, ZNF488, TSTD1, IL12A, TRIM38, ANXA2R, LCP2, MYBPC2, PLSCR1, XAGE1B, PARP10, FXYD6, GLI3, BCL2L14, IFNL2, PLEKHA4, USP2, LYPD5, SLCO5A1, DAPP1, SLC14A1, PPP1R16B, MAP1A, CACNA1I, MYD88, DNAJB5, IRF9, IRF2, DTNA, GATA6, STAT1, IDO1, RXFP1, LIFR, ITIH6, BMF, CX3CL1, CDK18, PABIR3, PCGF5, RASGRP3, CDHR5, KLK10, B3GALNT1, SLC25A28, BLNK, VWA3B, CLTRN, IFIT1B, GJB4, CASP1, B3GNT6, SERPINB9, CDC42BPG, KLHDC8A, TRANK1, SAMD9, CYP2J2, ASPHD2, CXCL1, APOL1, ZBP1, WARS1, RP2, PATL2, L3MBTL4, N4BP2L1, MACF1, ARHGEF38, GBP5, PIK3AP1, RNF114, PMAIP1, KCNJ15, CCL28, PCDH17, PRR15, CMPK2, ADRB2, PINLYP, HERC6, ADPRS, HES4, DTX3L, ANKS4B, MLKL, IFIT3, MBOAT4, KMO, ISG20, STS, TLR3, FGG, PLA1A, KIAA0040, SIRPB2, HELZ2, SAMD9L, HLA-C, SSTR5, STX11, DRC1, RIMS2, CLEC7A, C17orf67, TMEM106A, NANOS1, CYP4B1, SPTA1, NLRC5, SP140, ATP10A, HS3ST6, UBA7, TRIM2, GIMAP2, MYH7, PNPT1, STEAP4, ADM, LRCH2, TRIM69, IFI44, ENTPD8, IL17RE, NUB1, IRF8, SAMHD1, IRF1, BTC, CCN4, CD34, FXYD3, ITGB3, C20orf141, ZMYND15, TAGAP, CLDN6, ERAS, IFITM1, FAM43B, NTNG2, RPS6KA5, ERAP2, LBP, MAK, NT5C3A, PLCL1, KIAA1217, GPR45, TREX1, GCNT4, BPIFA2, C3AR1, GPR180, STARD4, IRAK3, EIF2AK2, CEACAM1, ANGPTL1, PER2, FAM135A, XAF1, CHSY3, OAS2, SAXO5, IFNL1, SIDT1, TRAFD1, IL7, IL22RA1, TRIB2, B2M, CNP, CFB, PRKD2, PAX2, MX2, IFIT1, MEPE
Column: ppat.1007634.s012.xlsx-ST2_DGE_IFN6vMOCK_lfc2_fdr05-external_gene_name
Caption: (6 h) and late (48 h) time points (Fig 6A). We first identified early (**S2 Table**)  RNA-seq interferon 6 h vs empty, related to Fig 6.(XLSX)  Click here for additional data file

Genes (66): CABP1, MEGF10, FAR2, PLXNA4, NSG2, MPPED2, CITED1, PLXNC1, ITGB3, ACVRL1, ACOT4, GJD3, DYNC1I1, KCNK15, EOMES, NPM2, BRINP3, JPH3, LGALS9, VGF, VDR, GRAMD1C, HAPLN3, NFAM1, RTN2, KLK10, RHOJ, SPACA4, TMEM198, TINCR, TCHH, PTPRB, TMEM100, CALY, GPSM3, STAT5A, MEI1, BEST3, CORO2B, CACNA1A, CLPSL2, UNC5A, SHANK1, MDFI, GFRA2, ATP2C2, SACK1E, GPR160, ALOX5AP, TMC4, HPSE, HMCN2, TMEM255B, MT1F, LSR, TSPAN18, ACTRT3, CACNA1C, LRRC4B, NRN1, PROC, TFR2, ARHGDIB, GAD1, POM121L2, GIMAP5
Column: ppat.1007634.s018.xlsx-Sheet1-Gene_Name
Caption: 7C, Venn diagram region I; representative ChIP-seq track shown in Fig 7D; S7 Table, **S8 Table**  ChIP-seq Intersect of ELF1 peaks and ELF1 DEG, related to Fig 7.(XLSX)  Click here for additional data file

Genes (769): LINGO1, C1S, SORL1, APOL2, PLAAT4, DNAH17, LHX9, C4A, SYT9, TNFSF14, IL21R, FYB1, BCHE, ANGPTL1, UBQLNL, PLCL1, SSUH2, ALDH1A2, HLA-DOB, PCDHB10, CD5L, ZNF440, VWA2, HAL, GBP2, ITM2A, TNFSF18, TMPRSS13, CD68, NKAIN1, FOSB, CYP21A2, APOL4, CD34, RRAD, EIF2AK2, SLC38A5, MUC2, LRRC55, NGFR, KCNJ3, CGA, ATP1B2, TTC29, SLCO5A1, APOBEC3G, LY6E, PLEKHS1, SAMD9, ATP10A, SLC22A14, HEPH, RHCG, KANK4, CILP, TMT1A, CRYBG1, KIAA2012, TNFRSF14, SFRP4, ABCB4, AIM2, CPB1, TNFSF10, CCDC194, LAPTM5, IGFBP3, NTN1, GBP1, CAPN8, EGR1, PI3, DMRTA2, GTPBP1, B2M, STAT2, DHRS2, CLEC7A, NMU, ELOVL3, PLA2G4B, MRAP2, LHFPL4, ISG20, TAPBPL, HAVCR2, VGF, NOD2, PIGR, IL6, MTTP, ARHGAP30, APOL6, ARHGAP15, SERPING1, IL12A, FRAS1, SLFN12L, A2M, TAP1, GGN, RET, ARHGEF38, RICTOR, COL2A1, DEPP1, XDH, HLA-A, MMP13, RTP4, NCF2, ENKUR, SPNS2, GC, H2BC11, HRG, CABP1, MYD88, PCDHA3, ABCG4, SLC9A3, DLL1, CIB4, DUOX2, HCAR3, CXCL8, CACNA1I, MUC16, CIMIP5, DNAH3, RIMBP2, HSH2D, KCNV1, H2BC12L, CXCL10, TMPRSS4, TRIM69, TTR, PARP9, PCDH19, ARC, LGALS9C, ITGAL, DDIT3, IGFBP1, ZNF385C, GPR37L1, HLA-E, SHFL, IFIT1B, LAP3, MAOB, IPCEF1, CSRNP3, CCL22, ACVRL1, FBP2, MTNR1A, IL22RA1, THEMIS2, DDX60, NOS2, OASL, TMEM106A, RASD1, C6orf118, CD40, MIP, ABCC12, SIRPB2, ACHE, IL24, PLEKHG7, IL11, HES4, TTN, MAN1A1, BLNK, MAPK4, HDAC9, PKHD1, SPTA1, H2AC25, GBA3, PACSIN1, FAIM2, TRIM25, SH2D4B, CASP1, TAP2, CYP2J2, TRPA1, SAMHD1, TBXA2R, IFITM1, H2BC4, IFITM2, TINAGL1, H2BC18, IFIH1, GIP, TRANK1, COL5A3, APOH, NR1I2, CARD16, FOXF1, PARP10, MT2A, DNAH6, BATF2, IFNL1, KLK10, FBXO39, BST2, SMPD3, PARP8, MAOA, KLK14, HERC6, H1-6, PLSCR1, GNG2, RIMKLB, DLEC1, CALB1, LRCH2, ZBTB7C, BMP2, RNF213, ALPP, HMGCS2, BCL2L14, KLK4, PPFIA4, NTNG2, SLCO1A2, CCL20, STING1, SLC2A12, ACKR4, FLRT2, UGT2B10, C20orf141, PTGIR, FST, GMPR, CACNB2, GSTA1, DNALI1, SELENOP, MATK, FXYD6, C4B, CPB2, NINJ2, TRABD2B, NPY2R, TNFRSF1B, TREX1, DMBT1, PROS1, PRKCB, TRIM21, OAS2, PLEKHA4, SAA1, ISG15, TNFAIP3, C11orf96, AQP5, CHST2, CRYM, PTPRH, SERPINA6, PABPC5, DRC7, SP110, VIL1, IFIT1, CHRDL2, OAS1, DAPP1, ADAM12, DYNLT2, MYH7, NDRG1, GDF15, TPD52L1, APOBEC3H, IRF1, MASP1, LGALS9B, CSF3, CHGA, CDHR5, FCMR, TRIM5, RIPOR2, STAG3, PHF11, MMP2, NALCN, KIF20A, UGT2B28, SLC1A2, CDK18, GJB1, ERAP2, PLPPR1, IL2RG, ZBP1, VPS25, WARS1, XAF1, ACVR1C, NFE2L3, PRSS35, CCK, LGALS2, SLCO4C1, H2BC26, NECTIN4, TOR1B, IFIT2, KCNH8, RXFP1, OLR1, HMX1, RFTN2, C1R, SLC6A20, MTNR1B, IL3RA, TAS2R3, FGF20, ADGRF1, MLNR, GSDMC, IAPP, GBP4, RIGI, GCNT4, ESRRB, IFNL2, TGM3, IFI44, CYP1A1, SKOR1, IFI6, DHX58, HERC5, NID2, MAPK8IP2, SCIN, TENT5A, COL9A2, SUSD3, TMEM139, IFNL3, SPTBN5, IFIT3, DNAJC15, REC8, NGF, CCN4, PDZD2, HAO1, CATSPERB, PLXNC1, LIPC, ADGRE1, DNAI1, NFKB2, IL7, TOX2, ITIH6, BTN3A3, PARP14, SPMIP5, BIRC3, NTRK2, NR4A3, TRIM22, GBP3, DLL4, ATP2B2, MX2, ACP7, MAK, ISM2, TGM2, PRKD2, ACTN2, FAR2, CLDN23, MYL2, LAMP3, ATF3, LRRC36, SOX15, PDE1C, GUCA2B, C3, ZNF441, HPD, PATL2, PSMB10, MYL4, CMTM4, APOL1, TLR3, NR4A1, MAP2, SLC14A1, ICAM1, HLA-B, MMRN1, CBLN2, C17orf67, AGR3, EPSTI1, GRIN3A, CEACAM1, TMEM63C, RUFY4, UBE2L6, CDCP1, SDS, PIK3AP1, PNPT1, SLC51B, RBBP8NL, MX1, HIF3A, HBEGF, LBP, DTX3L, EXOC3L1, CPNE6, NELL1, GXYLT2, TLR2, C1QL1, COX6B2, TDRD7, DPEP1, ADAMTS20, IZUMO1R, TRIM40, SERPINA10, OAS3, CTNND2, SLC17A4, C2, HK2, IFI44L, ADH6, PEX5L, INHBA, USP18, SLC4A8, SHANK1, GPR141, SLC15A3, CX3CL1, DNAH12, PARP12, METRNL, H2BC21, SPHK1, IL1RN, SCGN, DCC, PLA1A, FAM20A, LRATD1, CHRM4, GBP7, KBTBD13, STMN4, IFITM3, SPINK1, PLCXD3, GGT5, PPM1K, OPALIN, UGT2B11, FXYD3, OPTN, IL4I1, UNC5B, TNS1, RGS22, S100A5, SP100, N4BP2L1, RPH3A, SAA2, BTC, TRIM14, NAT8, HELZ2, GARIN5B, IRF9, TIMP4, PLA2G4C, ADCY5, L3MBTL4, CD7, SAXO5, CIITA, SAMD9L, ANO2, TMEM229B, LOX, PLAT, GSC, RNF128, ZMYND15, NXPH3, PAEP, KCNU1, FAXDC2, TRIM31, DDX60L, TMEM239, MYOM1, PCK1, F13B, SLC8A2, PAX2, H2AC21, NOS3, STAT1, ZNF365, IFI16, PGF, RPL3L, RSAD2, GPRC5A, CIMAP1B, ZNF85, CYP4F2, VEPH1, IRAG1, MAFF, PROX1, CH25H, HLA-F, NAP1L3, AREG, TPO, COXFA4L3, STK32A, KRTAP5-9, ISL1, SLC13A5, TMEM190, CCDC85A, UBE2QL1, NT5DC2, CMYA5, ACE2, NMI, PRR15L, SLC11A1, HSD17B14, FAP, IL20RA, CD55, SPATA1, NLRC5, NEK5, TNFSF13B, PADI3, GDNF, NIBAN3, TF, TMPRSS3, IDO1, AKAP3, NOS1, PTPN22, APOBEC3F, RASGRP3, CADPS2, GPRC6A, SLC49A3, INSYN2B, KCNH1, COL21A1, CDKL4, OGFR, ZCCHC12, GCKR, ACO1, PSMB8, ATPSCKMT, H1-3, KRT39, ITGA9, ADRB2, PCDH1, MYBPC2, LGALS3BP, PDZK1, SP140, SERPINA4, TMEM52B, ALPG, FREM1, C4orf54, ARID5A, SGK2, TLX2, SLC6A1, PIF1, PDCD1LG2, SECTM1, SOCS1, CLRN3, CD38, CRLF2, ACSBG1, LIFR, ERP27, CFB, ARL14EPL, H4C8, DOCK2, MUC4, CKMT1B, SP140L, PNLDC1, TAGAP, RIMS2, KLHDC7B, KRT5, DRC1, IL12RB1, OTOGL, PCDH15, IRF7, PCDH18, KCNK9, FGR, ENO4, CD74, PRLR, CMPK2, TRIM38, C2CD4B, H3C4, ZNFX1, SEPTIN4, H1-0, PSMB9, DUSP8, KIAA1755, IL15RA, LOC124904411, MUC19, HABP2, CCL28, MDK, MLKL, SLCO2A1, SH2D1B, IFI27, SLC5A9, PRDM16, GPM6A, C11orf86, FEZ1, S100A4, IFI35, CTSS, BTN3A1, GBP5, FCRLA, GSTA2, LGALS9, ROR2, IL18BP, SIGLEC1, BCL2A1, HLA-C, TMC1, MAFK, RNF19B, CA9, MAF, PDLIM3, STS, PLXDC1, IFIT5, KLK2, PDE1A, ID4, MYO7B, GLI3, PML, UGT3A2, SERPINA5, FMO5, CNTN1, DDO, OLFML2A, KRT4, RENBP, HMGCLL1, GUCY2C, CD274, APOL3, B3GNT6, DUSP5, ITGA2, CPA2, KCNJ12, TMEM140, OTOF, RAB6D, C5AR2, CCR4, SLC25A28, NT5C3A, TYMP, GIMAP2, BLZF1, CSDC2, AMOT, GARIN1B, PCDHB7, BTBD17, ST6GAL2, YPEL4, UBA7, SEMA3E, ETV7, C2orf66, ABCA8, APOBEC3A, ADH1C, PABIR3, UGT2B15, FLT1, CDH7, PCDHA8, MALRD1, NEURL3, CXCL11, CR1L, CCR1, ANKRD45, PLAAT2, RETNLB, STX11, HLA-G, H3C13, TEX48, LYPD5, ARHGDIB, OLIG1, TRIM55, SPTLC3, TRIM15, GRIP2, LMO2
Column: ppat.1007634.s013.xlsx-ST3_DGE_IFN48vMOCK_lfc2_fdr05-ensembl_gene_id
Caption: (48 h) time points (Fig 6A). We first identified early (S2 Table) or late (**S3 Table**)  RNA-seq interferon 48 h vs empty, related to Fig 6.(XLSX)  Click here for additional data file

Genes (775): MYBPC2, ADAM12, SLC6A20, CIB4, TBXA2R, CIMAP1B, COX6B2, IFI44L, PPFIA4, TMEM239, H1-3, CADPS2, MAP2, PSMB10, TMC1, OAS3, RXFP1, H2AC18, TPD52L1, RHCG, IFNL1, ZNF85, SOCS1, TMEM106A, LHX9, GMPR, AIM2, PLSCR1, ZNF385C, LIPC, IFI6, IRF9, CD55, CDHR5, HMGCLL1, RNF128, CIITA, MAFF, ITIH6, APOL1, SLC17A4, CPB1, ABCC12, PCDH18, HMX1, PRSS35, SCIN, HLA-G, PRDM16, STX11, RIMBP2, TAP1, GSC, PCDHB7, ADGRE1, SLC4A8, TRIM40, TOX2, PLA2G4B, GSTA1, DUOX2, GLI3, NECTIN4, FBP2, IFIT5, MLKL, SOX15, RRAD, UNC5B, PLCL1, KBTBD13, PLA2G4C, SLC22A14, NR4A3, GSDMC, CACNB2, VWA2, ITM2A, SPTA1, ARHGDIB, NGF, CFAP206, NCF2, TRIM69, LBP, SERPINA4, SLC15A3, IL7, KLK4, DDX60, H4C8, IL15RA, GBP1, TMPRSS3, SPTBN5, MYL4, CILP, TTN, TRIM15, PCDHA3, ARID5A, GARIN5B, H1-6, GBP3, NOS3, CD7, OLFML2A, KCNK9, AMOT, ALPP, NEK5, SLFN12L, LRRC55, ZNF488, C11orf96, NINJ2, TNFSF13B, APOBEC3A, SUSD3, GC, GDF15, KRTAP5-9, ITGAL, DLEC1, CBLN2, TNFSF14, PDZD2, CD38, SP100, HAL, ICAM1, ZNFX1, SIGLEC1, DTX3L, PROS1, CH25H, PDLIM3, TIMP4, AKR1C8, PDCD1LG2, DDX60L, HLA-DOB, PHF11, MAK, PARP9, GJB1, RETNLB, SDS, DMRTA2, PCDHB10, CX3CL1, MRAP2, H2AC25, ACTN2, IPCEF1, TGM3, ZCCHC12, ALDH1A2, SLC25A28, UGT3A2, PIF1, HLA-B, ATPSCKMT, CPA2, CHRM4, LRCH2, TAS2R3, MAPK4, ACO1, NXPH3, CASP1, TNFSF18, BTC, H2BC11, CTNND2, IFIT1B, KLHDC7B, PLEKHG7, SPMIP5, NR1I2, PCDH15, PLAAT4, PCDH19, C1S, IL11, FBXO39, GBP4, ADH6, PADI3, IL2RG, OTOF, SERPINA10, FAIM2, CPNE6, DDIT3, CRLF2, CSDC2, CDH7, NMU, IL4I1, TAP2, IFNL2, H2BC26, FMO5, FAM20A, CCL5, A2M, PIK3AP1, CCK, STS, TRANK1, CFB, PTPRH, TRIM22, C20orf141, HSD17B14, TRIM14, NR4A1, VPS25, GGN, CARD16, GBP5, FCRLA, CCR1, MASP1, IL21R, ABCB4, IFI16, MYOM1, GRIP2, PLAAT2, GGT5, SAXO5, SGK2, IL12A, XDH, DLL1, CEACAM20, RIPOR2, GUCA2B, ATP1B2, DUSP5, ZBTB7C, C2orf66, CCL20, ETV7, TNFAIP3, COL2A1, CDKL4, IFIT1, IFI44, KIF20A, ADAMTS20, C11orf86, CMPK2, CCL22, MT2A, C4B, CATSPERB, SLC51B, PTPN22, SKOR1, HBEGF, CNTN1, MATK, HIF3A, NIBAN3, MDK, SFRP4, WARS1, MAPK8IP2, STAT2, KLK2, HPD, SHFL, SPHK1, TPO, CD40, XAF1, SH2D1B, IL18BP, LYPD5, PLA1A, FYB1, GPR141, NOS2, DHX58, C3, CMTM4, SLC1A2, DNAJC15, AREG, CYP1A1, C1R, GBA3, CACNA1I, ANO2, ENO4, IRF7, PLCXD3, FLT1, STK32A, HSH2D, S100A4, GNG2, CCL28, MX2, PRLR, FCMR, PRR15L, TMPRSS13, IL22RA1, TOR1B, PNLDC1, SLCO1A2, NEURL3, TMEM63C, DAPP1, CXCL8, ARHGEF38, KCNH1, KRT39, SDIM1, LIFR, AKAP3, SAMD9, SLC49A3, STAG3, RNF213, TYMP, NFE2L3, PI3, MAF, NMI, C5AR2, SLC14A1, IRAG1, ACKR4, TLX2, TRIM55, RBBP8NL, DNAH6, MAOA, GPRC5A, DNAH12, PGF, DNAH3, HK2, TRIM25, GTPBP1, MTNR1B, STAT1, SECTM1, LGALS2, KCNJ12, IFITM3, OGFR, PDE1A, DLL4, SPNS2, IL1RN, NLRC5, PCDH1, HERC5, PAX2, ACSBG1, S1PR2, IFITM2, SIRPB2, LRRC36, TNFRSF14, APOBEC3H, IFITM1, NAP1L3, BMP2, CTSS, PLAT, LAMP3, SPINK1, CD274, H2BC17, ARL14EPL, CCR4, PEX5L, TRIM31, MLNR, TNFRSF1B, CA9, OAS1, CD5L, SLC9A3, MAN1A1, MMP13, ZNF441, TTC29, FLRT2, HLA-A, NOD2, CRYM, IL12RB1, EXOC3L1, PATL2, IFIT2, GARIN1B, CLRN3, EGR1, IFIT3, TXNIP, EIF2AK2, CCN4, OLR1, SLC13A5, CHRDL2, H3C13, FOSB, CYP4F2, TTR, UGT2B10, PRKCB, DMBT1, ADGRF1, ROR2, MIP, LGALS3BP, PDE1C, CKMT1B, NID2, GSTA2, ACE2, RPL3L, SLC6A1, C6orf118, NGFR, APOBEC3G, KCNU1, UGT2B11, FEZ1, COL9A2, IZUMO1R, COL21A1, OPALIN, IGFBP1, FGR, BATF2, PTGIR, INHBA, GBP2, FXYD3, ISM2, H1-0, HERC6, PLXDC1, IFNL3, FAR2, RSAD2, STMN4, OAS2, SLC8A2, MX1, ZNF440, RICTOR, NAT8, B3GNT6, ARC, APOL4, SAMD9L, SP110, SEMA3E, LINGO1, BIRC3, PAEP, FOXF1, IAPP, COXFA4L3, PARP10, KLK14, PLEKHS1, PROX1, DOCK2, SAMHD1, FXYD6, ISL1, FRAS1, SLC2A12, LGALS9, PARP14, IL6, IRF1, SLCO5A1, SSUH2, GBP7, IGFBP3, LRATD1, CALB1, MUC4, VGF, NTN1, FST, NTNG2, STING1, CSF3, COL5A3, PARP8, KRT5, ALPG, ACVR1C, ELOVL3, TREX1, DUSP8, ENKUR, RNF19B, BLZF1, LGALS9B, NELL1, HLA-C, GCNT4, SPATA1, PIGR, CEACAM1, L3MBTL4, EPSTI1, PKHD1, SAA2, MALRD1, SELENOP, AGR3, RIMKLB, UGT2B28, LOX, CYP2J2, MTTP, ERAP2, OPTN, SMPD3, ISG15, THEMIS2, FREM1, DRC7, UBE2QL1, MMP2, BTN3A1, MAFK, TMEM52B, KRT4, IL3RA, SYT9, DCC, BTBD17, TRIM38, ITGA2, HAO1, VIL1, CIMIP5, H2BC18, CXCL10, RASGRP3, TRIM21, UBE2L6, DPEP1, ABCG4, MYD88, BTN3A3, BCHE, LAPTM5, SHANK1, ID4, CD68, TMT1A, CHGA, HRG, RFTN2, HMGCS2, LGALS9C, TGM2, APOL3, CHST2, OLIG1, ACP7, KCNV1, SERPINA5, C17orf67, DRC1, PSMB8, SPTLC3, PACSIN1, B2M, C2CD4B, H2BC21, CR1L, HLA-E, RET, TNFSF10, RASD1, TRABD2B, TMPRSS4, CYP21A2, UBQLNL, VEPH1, RUFY4, DDO, H4C14, PABPC5, NALCN, DEPP1, CDK18, N4BP2L1, IFIH1, CDCP1, METRNL, BLNK, C1QL1, SORL1, PLEKHA4, BCL2L14, HDAC9, MYH7, PPM1K, LHFPL4, MYL2, ACVRL1, SP140L, DHRS2, NPY2R, GPRC6A, CSRNP3, FAXDC2, SLC5A9, OTOGL, ZBP1, PNPT1, ACHE, C2, GCKR, DNAH17, CLEC7A, MUC19, APOH, MAOB, FAP, SLC11A1, CD34, CD74, BCL2A1, KIAA1755, PCDHA8, INSYN2B, CLDN23, PDZK1, PML, GUCY2C, NDRG1, KLK10, MUC2, TINAGL1, RTP4, APOL6, TAPBPL, C4A, HLA-F, HELZ2, LAP3, MTNR1A, HES4, ATF3, ST6GAL2, SERPINA6, HEPH, IQCJ-SCHIP1, SP140, APOL2, GPR37L1, GDNF, SAA1, TLR3, SLC6A14, ARHGAP15, RGS22, LY6E, ADRB2, H2AC21, BST2, TF, ADH1C, TMEM190, NT5C3A, HAVCR2, H3C4, TRIM5, ANKRD45, TMEM229B, TAGAP, DYNLT2, ISG20, IFI27, DNALI1, S100A5, HABP2, NTRK2, ERP27, NKAIN1, CGA, ATP10A, ARHGAP30, GIMAP2, CABP1, KCNJ3, RIMS2, SERPING1, TMEM139, KANK4, CAPN8, SH2D4B, CPB2, MUC16, GRAMD1B, LMO2, PABIR3, ESRRB, GRIN3A, CXCL11, NFKB2, TENT5A, YPEL4, RENBP, GXYLT2, DNAI1, CMYA5, PARP12, APOBEC3F, PCK1, ADCY5, GIP, PSMB9, UBA7, IDO1, GPM6A, SLCO2A1, UGT2B15, PLPPR1, ITGA9, AQP5, HCAR3, PLXNC1, USP18, TNS1, CCDC85A, F13B, IFI35, REC8, ANGPTL1, ATP2B2, ZMYND15, MMRN1, TLR2, TMEM140, HFE, H2BC12L, RIGI, TRPA1, ABCA8, SLC38A5, PRKD2, IL24, KCNH8, IL20RA, SCGN, FGF20, OASL, NT5DC2, MYO7B, NOS1, ZNF365, TDRD7, SLCO4C1, RPH3A
Column: ppat.1007634.s013.xlsx-ST3_DGE_IFN48vMOCK_lfc2_fdr05-external_gene_name
Caption: (48 h) time points (Fig 6A). We first identified early (S2 Table) or late (**S3 Table**)  RNA-seq interferon 48 h vs empty, related to Fig 6.(XLSX)  Click here for additional data file

Genes (862): IRF8, RTL9, CIITA, HCAR2, GRHL3, NTNG2, LBP, PLCD4, LRRC4B, FXYD6, SH3BP1, RAP1GAP, SHD, VSTM1, TAP2, IL16, ATP12A, C17orf67, CORO1A, STARD4, OLFML2B, ICAM1, GJD3, ADRA1B, CFTR, EHD4, PPP2R2A, TNS2, TIAM1, FFAR2, RGCC, SAMD9, CACNA1B, HMX1, BAAT, NAV2, LAMC2, MCIDAS, KIF5A, GPR180, HDX, IL12A, BPIFA2, TP63, ARHGAP31, TRANK1, IGFLR1, CCL8, ARHGEF38, CTSO, HSPA12B, ARMCX1, GBP7, LIPA, RHBDL1, CRACR2A, FAM131B, TMEM140, IFIT3, NFE2L3, VDR, CD47, STAT5A, CRIP3, MMRN1, CDK5R2, CR1L, SHANK1, RASGEF1B, FAM135A, ADRB2, SLC17A7, PSME2, ZNF804A, MAP3K8, FGA, TYMP, ELOVL2, APOBEC3F, PRG4, ZMAT3, SP140L, ACOT4, HLA-B, DUSP5, RAB6D, NR2E1, HMOX1, TRIM22, THY1, CXCL11, AIF1, RPS6KC1, GLUD2, F12, USP2, ADRA2A, CLEC2B, SWT1, ELFN2, TNFSF10, OSBPL6, ADAM19, NKX3-1, SGK2, BCL2L13, GPSM3, CACNA1A, IL4I1, CLIC2, GJB4, IFI27, UNC5A, SPATA9, RPS6KA5, PLA2G4B, SLC6A17, NOD2, LOC124900286, DAW1, IRF7, PLEKHA4, GRIN3A, GBP1, SIGLEC15, HOXC6, LRCH2, HOXD1, CMKLR1, IFI44, SEC14L5, TRIM5, DENND5A, GKAP1, RPH3A, PSMB8, APOL3, C1QL4, CDC42BPG, TRAFD1, PLEKHG1, TNFSF14, ZNF385B, ERAP2, BIRC3, GPR176, GJB1, PPM1K, AOC1, SAMD9L, PPM1N, MOV10, TRIM38, SLC5A11, RNF213, NKAIN1, REC8, PTPRB, PRDM6, KIAA2012, NUB1, IFITM3, CLCN1, FYN, BTN3A1, CDHR5, AGT, SEMA6B, PLA1A, SSC5D, CASP1, SLC6A1, BATF2, RINL, KCNK5, MYD88, SMOC2, HNMT, KREMEN2, TLR3, ENG, C1orf116, NLRC5, COL2A1, PAX7, GPR85, ISG20, SLC14A1, SEMA3D, SMIM43, MT1A, PROC, DOCK8, SATB1, KIF21B, SPTBN2, EPCAM, ADAMTS20, STAC3, FGB, RNASE6, C11orf65, CCL24, PLEKHG7, PCDHB8, CXCL8, NCKAP1L, FSCN2, CHRM1, ARL5B, APOL2, ACOT11, RTN2, IZUMO1R, ZNF620, ENTPD8, HK2, GBP4, HEY1, ZNFX1, MT2A, CACNA1C, SYT6, TNFSF13B, CKMT1B, CCND2, STAT2, BLZF1, PNPT1, PPL, CLIC5, APOBEC3G, VIL1, GIPR, PRRG2, CIB4, HLA-C, NAT8, RASGRP3, RGS22, PDCD1LG2, CACNA2D2, RNF19B, KHDRBS3, SLC9A4, RERG, RIGI, OASL, MSX1, FGFR3, KLF4, RHOU, AIFM3, TFCP2L1, TNFRSF11B, IL3RA, DOK7, IL20RA, IFNL1, KCNF1, ENPP5, ATRNL1, CD300C, FNDC4, VILL, CD6, MX1, UBE2L6, SH3RF3, NTRK3, SBK1, PF4, SH2D3C, PIP, GRIP2, PSMB10, ADCY5, MEIG1, PSG3, DNAH2, AMN, OAF, ANO9, HLF, ARHGAP9, PKIB, RIMS2, GJB2, CFAP54, MPP2, KRT80, ADAM23, TOX, ZNF107, HLA-E, ALOXE3, KAZN, OTOGL, CSF2RB, TMEM40, RNF114, PARP14, PSMB9, MCTP1, ACKR4, SIX1, BTN3A3, AZIN2, OVOL2, KMO, SUSD3, MAN1A1, GBP2, EMILIN1, TMC4, EFCAB10, PHACTR3, WNT7A, KSR2, TNC, IFIT1, CARD16, CABLES1, CGB7, NMI, DAPP1, CGN, TGM2, PCGF5, CRYGN, TNK1, TNFSF18, LAMP3, SLC6A9, DDO, ATP10A, STAT1, DRC1, ATF3, RSAD2, PAX4, MATK, MYORG, FGG, DHX58, ERVMER34-1, DKK3, CMTR1, CH25H, CHRNB4, SOX7, TFPI2, RAB11FIP4, ZFYVE26, CNP, NOS1AP, TOR1B, TRIM21, ARHGAP25, SYK, SYPL2, PDE1C, TEKT3, IFI6, KLRG2, RAB17, GPR160, DYSF, TFR2, ITGAL, TAGAP, UGT3A2, TNFRSF1B, NFATC4, SLC60A1, ARHGEF35, IL17RE, PMAIP1, POU5F1, PATL2, CD207, NUDCD1, WHRN, ANKS4B, TMEM26, TCF4, MYO1F, TNNI3, TRPV4, SERPINE1, DDX60L, CALY, STING1, TMEM178B, DLC1, HCK, SYT5, CXCL3, MMP13, GIMAP5, DYNLT1, TRIM50, MMP17, G0S2, LAYN, WASHC4, LCP1, CHGA, IDO1, GALNT15, H2BC21, IRF2, CXCL10, GIMAP1, BCAS1, ARHGDIB, KCNJ8, CATSPER1, WFDC2, GCNT4, BMERB1, SLC16A1, HTR1B, HEG1, SPDEF, EPSTI1, NRXN3, LFNG, PCDHGA4, RTP4, PDLIM3, TRIM25, UNC5CL, POU3F2, PTGIR, ACE2, EIF2AK2, ABCC12, TREX1, SPTBN5, TMEM171, ISG15, CRYBG1, GRHL1, FSTL4, CEACAM21, IFI44L, ZEB2, IL15RA, SLC43A1, SERPING1, NBPF4, MEIOSIN, IFITM1, HESX1, SEPTIN4, IL1RN, WARS1, SLAMF1, IFI35, C20orf141, APOL1, CDC42EP5, NYNRIN, TAP1, CALHM5, CD53, GREM2, LHFPL4, DNER, SLC25A28, IRF1, PABIR3, LIFR, CNR1, CTSL, SYTL1, B3GNT6, DDX60, TNN, ZG16B, ANGPTL1, LOC124904411, GPATCH11, FBLN5, ZMYND15, ALKAL1, CXCL1, CXCL5, ROR2, AZI2, SORBS2, SECTM1, FCHO1, MEIOC, TDRD7, OAS3, PCDHGB1, TMEM198, SP140, BEAN1, CXCL16, ADAMTS15, PARP9, KCTD12, BARX1, SLCO5A1, OAS1, FOXJ1, SLC4A11, TTC39B, NDN, ILDR2, CCDC78, CHSY3, TRPV3, DAGLA, SMIM22, ZBP1, MAPK8IP2, CEP57L1, MAL2, HR, SULT2B1, HELZ2, MX2, TBX1, C7orf25, PCDH1, TRO, C1S, FUT1, PLA2G10, ISM1, WNT10B, ARAP2, AVPR1A, FREM1, SAMHD1, COXFA4L3, CD33, CAMK2B, SLC2A12, ALS2CL, MCUB, MYL11, SCIN, XAF1, NES, ZNF843, TNS1, PLSCR1, APOM, RAB42, PIK3AP1, MLKL, RTEL1, IL18BP, PCYOX1L, APOL4, HOXB4, FBXO6, PML, UGT1A1, NTN1, PAX2, ITGAX, MAPK4, PCDHGB2, SCLT1, GALNTL6, GABRB2, IL6, SERPINF2, PSMA4, MDGA1, TRPC3, IGFL3, SLCO4C1, FAM107A, PARP8, NHERF4, MFAP5, RXFP4, PREX1, ST14, NPY1R, TMEM158, CRMP1, PHACTR1, TRIM69, SP100, ADGRE2, CCDC71L, CLTRN, GIPC3, ELFN1, PCDHB6, B2M, BRIP1, ASPHD2, CD38, OAS2, GALNT3, LPO, ZC3HAV1, PDE1B, GIMAP6, FAM161A, PDZD7, SP110, UGT1A6, JPH3, ADPRS, ELMO1, IFI16, ELN, HLA-F, KCNQ3, HERC6, ST8SIA5, IFIH1, PRDM16, SALL4, ACTN2, SHH, NTF4, IFIT2, SACK1E, ESRRG, CARMIL2, NLRP4, DBNDD2, LGALS9, CRISP3, BEST4, CAPN14, TRIM14, KIF25, BMF, DTNA, IFIT5, LPAR6, NCOA7, IL22RA1, L3MBTL4, RUFY4, ELOVL3, SLC30A4, KCNJ3, PROX1, GBP3, ATOH8, UBE2QL1, MPZL3, NEXN, PRR15L, RCAN2, N4BP2L1, ETV7, MASTL, KCNJ6, C1R, GPNMB, GPR143, LRRC66, TRIM31, RET, RBM43, MCEMP1, OVGP1, CLEC7A, NOS2, NSG2, C2, TRABD2A, PHF11, SPINK1, SSTR1, C2orf66, SPACA4, HAND2, CEACAM1, NOTUM, CD34, CYP2J2, KCNK6, KRT15, NUPR1, KPNA5, BST2, DUSP9, SLC44A4, SLFN5, CLDN6, SYNE2, CDH24, CORO2B, HELB, LCN2, PTGER4, MARCHF3, GIMAP4, RCOR2, CLDN7, CLDN23, OPTN, ANKFN1, ACHE, SLC15A3, CTSH, MARVELD3, N4BP1, FUT6, ABCB4, ATP2C2, ADGRG1, CKMT1A, HES4, ZNF571, CDX2, TMEM255B, RDH12, PTPN22, PLAUR, PRSS51, PER2, ADGRA1, LMX1B, GBP5, TCHH, IRF9, RIPOR2, CD7, TRIM2, HPD, HACD4, STS, GGTA1, GLI3, NFIX, PIK3IP1, ADORA1, ELAPOR1, HSH2D, MDFI, CFB, SOCS1, CXCL2, HES1, CBLN2, PSMA2, GJC3, ZDHHC14, TNFRSF14, KIRREL2, NPM2, SLC7A8, SHFL, NAMPT, ID2, MCOLN3, PLAAT2, GNG2, APOL6, BATF3, HERC5, ANKRD53, ZBED2, FYB1, CASP7, BLNK, LAP3, PPP1R16B, ELOVL7, PCDHA9, XRN1, OPRL1, C1QL1, BIN2, PPP1R36, PARD6G, VTCN1, THEMIS2, UBA7, GLRX, PLAAT4, C15orf62, OLR1, CX3CL1, CCR7, CD300LF, DCHS2, PLEKHG6, COL28A1, NPY2R, SUSD4, EPHA1, ARL11, SPATA1, EXOC3L1, GALNT6, SSTR2, ASMT, PARP12, DENND1C, DTX3L, PRSS36, PLXNA4, NMUR2, PTAFR, GNB4, KANK4, ZCCHC2, SCUBE1, TIPE3, HRH2, FAIM2, TSPAN18, PCDHA8, GMPR, USP18, LRRC3, PARP10, CMPK2, CACNA1I, CAPN12, ANKRD44, DACT1, CD274, CIMAP1B, TMEM45B, ENDOD1, TENT5C, CCDC136, MAK, GJB3, PRKD2, CBR3, OGFR, SSTR5, TTBK1, JAK2, PI4K2B, RHOJ, NEFM, ADGRF4, TRIB2, LAD1, STYK1, ESRP1, BRINP3, SOCS3, CSF1, RHCG, NT5C3A, PLPPR1, MYO7B, BTC, TNFAIP3, BMP6, AIF1L
Column: ppat.1007634.s014.xlsx-ST4_DGE_ELF1-R8AvIFN6-mock_lfc2-ensembl_gene_id
Caption: vs. ELF1 R8A-transdued identified more than a thousand genes with significantly distinct expression patterns (**S4 Table**)  RNA-seq interferon 6 h vs ELF1-WT, related to Fig 6.(XLSX)  Click here for additional data file

Paper: PMC6932815 (part 2 of 3)
